Paper: PMC7879834
Gene lists read by software from the paper's tables and supplementary files (Rummagene). Names were converted to human gene symbols, whatever the organism studied; row order is not kept.

Column: JHRS-13-303.nxml--Gene_name
Caption: Arrays normalized to 18s rRNA. The identity document for each gene is listed in **Table 2**  The identity document for each gene18sHOXA9HOXA10HOXA11HOXA13WNT4WNT5AWNT7A
Genes (7): HOXA10 HOXA11 HOXA13 HOXA9 WNT4 WNT5A WNT7A
